Gene lists read by software from the paper's tables and supplementary files (Rummagene). Names were converted to human gene symbols, whatever the organism studied; row order is not kept.

Genes (11): HDAC10 HDAC2 HDAC7 HDAC4 HDAC8 HDAC3 HDAC9 HDAC5 HDAC11 HDAC6 HDAC1
Column: fcell-08-581015.nxml--Subtypes
Caption: and other vascular cells that are implicated in AS (summarized in Figure 2 and **Table 1**)  Effect of HDAC members in endothelial (dys)function and atherosclerosisHDAC1HDAC2HDAC3HDAC8HDAC4HDAC5HDAC7HDAC9HDAC6HDAC10HDAC11

Paper: PMC7688915
